Source: Rummagene, which extracts columns of genes from supplementary tables. Genes are given as human symbols even where the study used another organism, and not in the table's order.

Genes (16): RPS20 RPS28 RPS25 RPS17 RPS5 RPS26 RPS23 RPS21 RPS18 RPS13 RPS15 RPS16 RPS27 PSMD1 RPS19 RPS24
Column: ao5c03353.nxml-1-Unnamed_0; ao5c03353.nxml-2-sample_information

Paper: PMC12809773
